Paper: PMC8990177 (part 2 of 2)
Source: Rummagene, which extracts columns of genes from supplementary tables. Genes are given as human symbols even where the study used another organism, and not in the table's order.

Column: mmc3.xlsx-pos_prolif_stat_new-ensembl_gene_id
Genes (661): ABCC4, ACER2, ACER3, ACVRL1, ADAM10, ADAM17, ADCYAP1, ADM, ADRA1D, ADRA2A, AGGF1, AGT, AGTR1, AGTR2, AIF1, AKIRIN2, AKR1B1, AKR1C2, AKR1C3, AKT1, AKT2, AKT3, ALDH1A2, ALDH3A1, ALOX12, ANG, ANXA1, APLN, APLNR, AQP11, AR, AREG, ARG1, ARNT, ARNT2, ARRB1, ASH2L, ATF3, ATP7A, AVP, AVPR1A, AVPR2, BAD, BAMBI, BCL2, BCL2L1, BIRC5, BIRC6, BLOC1S2, BMP2, BMP4, BMP5, BMP6, BMPR1A, BMPR2, BNC1, BRK1, BST1, BTC, BTNL2, C5AR1, C5AR2, CACUL1, CALCRL, CALR, CAMP, CAPN1, CAPNS1, CARD11, CARM1, CASR, CAV2, CAV3, CBX8, CCAR1, CCDC88B, CCK, CCKBR, CCL19, CCL24, CCL26, CCN2, CCN4, CCND1, CCND2, CCPG1, CCR3, CD1D, CD209, CD248, CD274, CD276, CD28, CD38, CD3E, CD40LG, CD46, CD47, CD6, CD70, CD80, CD81, CD86, CDC123, CDC20, CDC25B, CDC7, CDCA7L, CDH13, CDK13, CDK2, CDK4, CDKN1B, CDX2, CEACAM6, CEP131, CEP43, CGA, CHP2, CHRNA7, CHTOP, CIAO1, CIB1, CLCF1, CLDN5, CLEC11A, CLEC7A, CNBP, CNOT6, CNOT6L, CNOT7, CNOT8, CNTF, CNTFR, COPS9, CORO1A, COX17, CR1, CRH, CRIP2, CRIPTO, CRKL, CRLF1, CRLF2, CSF1, CSF1R, CSF2, CSF3, CSNK2A1, CSNK2A3, CTF1, CTNNB1, CTSH, CUL3, CUL4A, CX3CL1, CXCL10, CXCL12, CXCL5, CXCR2, CXCR3, CYBA, CYP7B1, DBF4B, DDR2, DDRGK1, DERL2, DHPS, DLG1, DLL1, DLX5, DLX6, DMD, DNAJA2, DNAJA3, DOT1L, DPP4, DRD3, DYNAP, E2F3, EAPP, ECM1, EDN1, EDN2, EDNRB, EFNB1, EFNB2, EGF, EGFL7, EGFR, EGR3, EGR4, EIF5A, EIF5A2, ELANE, EMC10, EMP2, EPCAM, EPGN, EPHA1, EPO, ERBB2, ERBB3, ERBB4, EREG, ESM1, ESRP2, ETS1, EYA1, EZH2, F2, F2R, F3, FASLG, FASTKD4, FBXO5, FER, FGF1, FGF10, FGF16, FGF17, FGF18, FGF19, FGF2, FGF20, FGF21, FGF22, FGF23, FGF5, FGF7, FGF8, FGF9, FGFBP1, FGFR1, FGFR2, FGFR3, FGFR4, FLT1, FLT3, FLT3LG, FLT4, FN1, FOLR2, FOSL1, FOXE3, FOXM1, FOXP1, FXN, FZR1, GAB2, GAREM1, GATA2, GCNT2, GDF9, GDNF, GHRH, GHRHR, GID8, GLI1, GLI2, GLP2R, GLUL, GNAI2, GPER1, GREM1, GRK5, GRN, HAS2, HAVCR2, HBEGF, HCK, HCLS1, HDAC1, HDAC2, HDAC4, HES1, HES5, HIF1A, HILPDA, HIPK1, HIPK2, HLA-DMB, HLA-DPA1, HLA-DPB1, HLX, HMGB2, HMGCR, HMGN5, HMOX1, HMX2, HOXA3, HOXC10, HPSE2, HRAS, HSF1, HSF4, HTR1A, HTR2A, HTR2B, HTRA1, HYAL1, ID1, ID2, IFNG, IGF1, IGF1R, IGF2, IHH, IL10, IL11, IL11RA, IL12B, IL12RB2, IL13, IL13RA1, IL15, IL18, IL1B, IL2, IL21, IL23A, IL23R, IL24, IL2RA, IL31RA, IL34, IL4, IL5, IL6, IL6R, IL6ST, IL7, IL7R, ILK, INSL3, INSM1, INSR, IRAK1, IRAK4, IRS1, IRS2, ISL1, ITGA2, ITGAV, ITGAX, ITGB1, ITGB1BP1, ITGB3, JAK2, JAK3, JCAD, JUN, KDM4C, KDR, KIF14, KIF20B, KIT, KITLG, KLB, KLF5, KMT2D, KRAS, LAMB1, LAMC1, LAMC2, LEF1, LEP, LGMN, LIF, LIFR, LILRB2, LRG1, LRP5, LYN, MAB21L1, MAB21L2, MAP2K5, MAPK1, MAPK15, MARCHF7, MARCKSL1, MARK4, MATK, MAZ, MCTS1, MDM2, MECP2, MED1, MEIS1, MEIS2, MEIS3, MLXIPL, MMP2, MNAT1, MST1R, MTA3, MTOR, MVD, MYB, MYC, MYCN, MYD88, MYDGF, MYOCD, MZB1, NACC1, NAMPT, NANOGP8, NAP1L1, NCCRP1, NCK1, NCK2, NCKAP1L, NKX2-5, NKX3-1, NMB, NME1, NME2, NOD2, NODAL, NOG, NOLC1, NOP2, NOTCH1, NOTCH2, NOX1, NPM1, NR2E1, NR4A1, NR4A3, NRARP, NRAS, NRG1, NRP1, NRP2, NTF3, NTN1, NTRK2, NTRK3, OSM, OSMR, OSR1, OSR2, PAK1, PAX2, PBX1, PDCD10, PDCD1LG2, PDCD6, PDCL3, PDF, PDGFA, PDGFB, PDGFC, PDGFD, PDGFRA, PDGFRB, PGF, PGGT1B, PHB1, PHIP, PIK3CD, PKHD1, PLA2G1B, PLAC8, PLXNB3, PNP, POU3F2, POU3F3, PPARD, PPARGC1A, PPP1R16B, PRAME, PRAMEF1, PRAMEF2, PRAMEF25, PRAMEF4, PRAMEF7, PRC1, PRDX3, PRKAA1, PRKCA, PRKCQ, PRKCZ, PRKD1, PRKD2, PRL, PRLR, PRMT1, PROK1, PROK2, PROX1, PRTN3, PTAFR, PTEN, PTGFR, PTGS2, PTH1R, PTHLH, PTK2, PTK2B, PTN, PTPN6, PTPRC, PURA, RAB25, RAC2, RAD51B, RARA, RARG, RBPJ, RBPMS2, REG1A, REG3G, RELA, RHOG, RICTOR, RNF187, ROGDI, ROMO1, RPL23, RPRD1B, RPS15A, RPS4X, RPS6, RPS9, RPTOR, RTKN2, RUNX2, S100A13, S100B, S1PR1, S1PR2, S1PR3, SAPCD2, SASH3, SCAND3, SCG2, SCN5A, SDCBP, SEMA5A, SERPINF2, SERTAD1, SFRP1, SFRP2, SHANK2, SHC1, SHC4, SHH, SHMT2, SINHCAF, SIRPG, SIRT1, SKP2, SLAMF1, SLC25A27, SLC25A33, SLC25A5, SLC35F6, SLC7A1, SMO, SMPD3, SOX11, SOX4, SOX9, SPDYA, SPHK1, SPHK2, SPTA1, SRPK2, SSBP3, SSR1, ST8SIA1, STAMBP, STAT1, STAT3, STAT5A, STAT5B, STOX1, STX3, STX4, SYF2, TBC1D8, TBX1, TBX2, TBX3, TBX6, TBXT, TCF7L2, TCIRG1, TCL1A, TEK, TET1, TFAP2B, TFRC, TGFA, TGFB1, TGFB2, TGFB3, TGFBR1, TGFBR2, TGM2, THBS1, THBS4, THPO, TIAL1, TIAM1, TIMP1, TIPIN, TJP1, TMEM250, TNC, TNF, TNFRSF11A, TNFRSF13C, TNFSF12, TNFSF13, TNFSF13B, TNFSF4, TP63, TRAF5, TRAF6, TRPC5, TRPM4, TSHR, TSLIG3A, TSLIG3B, TSLP, TSPAN31, TSPYL5, TTK, TWIST1, UBE2A, UFL1, VASH2, VCAM1, VEGFA, VEGFB, VEGFC, VEGFD, VIP, VIPR1, VTCN1, WDR48, WDR77, WNT1, WNT10B, WNT2, WNT3A, WNT5A, WNT7A, WWTR1, XBP1, YAP1, ZNF16, ZNF268, ZNF304, ZNF580, ZNF703, ZP3, ZP4

Column: mmc3.xlsx-pos_prolif_stat_new-hgnc_symbol
Genes (659): ABCC4, ACER2, ACER3, ACVRL1, ADAM10, ADAM17, ADCYAP1, ADM, ADRA1D, ADRA2A, AGGF1, AGT, AGTR1, AGTR2, AIF1, AKIRIN2, AKR1B1, AKR1C2, AKR1C3, AKT1, AKT2, AKT3, ALDH1A2, ALDH3A1, ALOX12, ANG, ANXA1, APLN, APLNR, AQP11, AR, AREG, ARG1, ARNT, ARNT2, ARRB1, ASH2L, ATF3, ATP7A, AVP, AVPR1A, AVPR2, BAD, BAMBI, BCL2, BCL2L1, BIRC5, BIRC6, BLOC1S2, BMP2, BMP4, BMP5, BMP6, BMPR1A, BMPR2, BNC1, BRK1, BST1, BTC, BTNL2, C5AR1, C5AR2, CACUL1, CALCRL, CALR, CAMP, CAPN1, CAPNS1, CARD11, CARM1, CASR, CAV2, CAV3, CBX8, CCAR1, CCDC88B, CCK, CCKBR, CCL19, CCL24, CCL26, CCN2, CCN4, CCND1, CCND2, CCPG1, CCR3, CD1D, CD209, CD248, CD274, CD276, CD28, CD38, CD3E, CD40LG, CD46, CD47, CD6, CD70, CD80, CD81, CD86, CDC123, CDC20, CDC25B, CDC7, CDCA7L, CDH13, CDK13, CDK2, CDK4, CDKN1B, CDX2, CEACAM6, CEP43, CGA, CHP2, CHRNA7, CHTOP, CIAO1, CIB1, CLCF1, CLDN5, CLEC11A, CLEC7A, CNBP, CNOT6, CNOT6L, CNOT7, CNOT8, CNTF, CNTFR, COPS9, CORO1A, COX17, CR1, CRH, CRIP2, CRIPTO, CRKL, CRLF1, CRLF2, CSF1, CSF1R, CSF2, CSF3, CSNK2A1, CSNK2A3, CTF1, CTNNB1, CTSH, CUL3, CUL4A, CX3CL1, CXCL10, CXCL12, CXCL5, CXCR2, CXCR3, CYBA, CYP7B1, DBF4B, DDR2, DDRGK1, DERL2, DHPS, DLG1, DLL1, DLX5, DLX6, DMD, DNAJA2, DNAJA3, DOT1L, DPP4, DRD3, DYNAP, E2F3, EAPP, ECM1, EDN1, EDN2, EDNRB, EFNB1, EFNB2, EGF, EGFL7, EGFR, EGR3, EGR4, EIF5A, EIF5A2, ELANE, EMC10, EMP2, EPCAM, EPGN, EPHA1, EPO, ERBB2, ERBB3, ERBB4, EREG, ESM1, ESRP2, ETS1, EYA1, EZH2, F2, F2R, F3, FASLG, FASTKD4, FBXO5, FER, FGF1, FGF10, FGF16, FGF17, FGF18, FGF19, FGF2, FGF20, FGF21, FGF22, FGF23, FGF5, FGF7, FGF8, FGF9, FGFBP1, FGFR1, FGFR2, FGFR3, FGFR4, FLT1, FLT3, FLT3LG, FLT4, FN1, FOLR2, FOSL1, FOXE3, FOXM1, FOXP1, FXN, FZR1, GAB2, GAREM1, GATA2, GCNT2, GDF9, GDNF, GHRH, GHRHR, GID8, GLI1, GLI2, GLP2R, GLUL, GNAI2, GPER1, GREM1, GRK5, GRN, HAS2, HAVCR2, HBEGF, HCK, HCLS1, HDAC1, HDAC2, HDAC4, HES1, HES5, HIF1A, HILPDA, HIPK1, HIPK2, HLA-DMB, HLA-DPA1, HLA-DPB1, HLX, HMGB2, HMGCR, HMGN5, HMOX1, HMX2, HOXA3, HOXC10, HPSE2, HRAS, HSF1, HSF4, HTR1A, HTR2A, HTR2B, HTRA1, HYAL1, ID1, ID2, IFNG, IGF1, IGF1R, IGF2, IHH, IL10, IL11, IL11RA, IL12B, IL12RB2, IL13, IL13RA1, IL15, IL18, IL1B, IL2, IL21, IL23A, IL23R, IL24, IL2RA, IL31RA, IL34, IL4, IL5, IL6, IL6R, IL6ST, IL7, IL7R, ILK, INSL3, INSM1, INSR, IRAK1, IRAK4, IRS1, IRS2, ISL1, ITGA2, ITGAV, ITGAX, ITGB1, ITGB1BP1, ITGB3, JAK2, JAK3, JCAD, JUN, KDM4C, KDR, KIF14, KIF20B, KIT, KITLG, KLB, KLF5, KMT2D, KRAS, LAMB1, LAMC1, LAMC2, LEF1, LEP, LGMN, LIF, LIFR, LILRB2, LRG1, LRP5, LYN, MAB21L1, MAB21L2, MAP2K5, MAPK1, MAPK15, MARCKSL1, MARK4, MATK, MAZ, MCTS1, MDM2, MECP2, MED1, MEIS1, MEIS2, MEIS3, MLXIPL, MMP2, MNAT1, MST1R, MTA3, MTOR, MVD, MYB, MYC, MYCN, MYD88, MYDGF, MYOCD, MZB1, NACC1, NAMPT, NANOGP8, NAP1L1, NCCRP1, NCK1, NCK2, NCKAP1L, NKX2-5, NKX3-1, NMB, NME1, NME1-NME2, NOD2, NODAL, NOG, NOLC1, NOP2, NOTCH1, NOTCH2, NOX1, NPM1, NR2E1, NR4A1, NR4A3, NRARP, NRAS, NRG1, NRP1, NRP2, NTF3, NTN1, NTRK2, NTRK3, OSM, OSMR, OSR1, OSR2, PAK1, PAX2, PBX1, PDCD10, PDCD1LG2, PDCD6, PDCL3, PDF, PDGFA, PDGFB, PDGFC, PDGFD, PDGFRA, PDGFRB, PGF, PGGT1B, PHB1, PHIP, PIK3CD, PKHD1, PLA2G1B, PLAC8, PLXNB3, PNP, POU3F2, POU3F3, PPARD, PPARGC1A, PPP1R16B, PRAME, PRAMEF1, PRAMEF2, PRAMEF26, PRAMEF4, PRAMEF7, PRC1, PRDX3, PRKAA1, PRKCA, PRKCQ, PRKCZ, PRKD1, PRKD2, PRL, PRLR, PRMT1, PROK1, PROK2, PROX1, PRTN3, PTAFR, PTEN, PTGFR, PTGS2, PTH1R, PTHLH, PTK2, PTK2B, PTN, PTPN6, PTPRC, PURA, RAB25, RAC2, RAD51B, RARA, RARG, RBPJ, RBPMS2, REG1A, REG3G, RELA, RHOG, RICTOR, RNF187, ROGDI, ROMO1, RPL23, RPRD1B, RPS15A, RPS4X, RPS6, RPS9, RPTOR, RTKN2, RUNX2, S100A13, S100B, S1PR1, S1PR2, S1PR3, SAPCD2, SASH3, SCAND3, SCG2, SCN5A, SDCBP, SEMA5A, SERPINF2, SERTAD1, SFRP1, SFRP2, SHANK2, SHC1, SHC4, SHH, SHMT2, SINHCAF, SIRPG, SIRT1, SKP2, SLAMF1, SLC25A27, SLC25A33, SLC25A5, SLC35F6, SLC7A1, SMO, SMPD3, SOX11, SOX4, SOX9, SPDYA, SPHK1, SPHK2, SPTA1, SRPK2, SSBP3, SSR1, ST8SIA1, STAMBP, STAT1, STAT3, STAT5A, STAT5B, STOX1, STX3, STX4, SYF2, TBC1D8, TBX1, TBX2, TBX3, TBX6, TBXT, TCF7L2, TCIRG1, TCL1A, TEK, TET1, TFAP2B, TFRC, TGFA, TGFB1, TGFB2, TGFB3, TGFBR1, TGFBR2, TGM2, THBS1, THBS4, THPO, TIAL1, TIAM1, TIMP1, TIPIN, TJP1, TMEM250, TNC, TNF, TNFRSF11A, TNFRSF13C, TNFSF12, TNFSF13, TNFSF13B, TNFSF4, TP63, TRAF5, TRAF6, TRPC5, TRPM4, TSHR, TSLIG3A, TSLIG3B, TSLP, TSPAN31, TSPYL5, TTK, TWIST1, UBE2A, UFL1, VASH2, VCAM1, VEGFA, VEGFB, VEGFC, VEGFD, VIP, VIPR1, VTCN1, WDR48, WDR77, WNT1, WNT10B, WNT2, WNT3A, WNT5A, WNT7A, WWTR1, XBP1, YAP1, ZNF16, ZNF268, ZNF304, ZNF580, ZNF703, ZP3, ZP4
